Paper: PMC8053565
Source: Rummagene, which extracts columns of genes from supplementary tables. Genes are given as human symbols even where the study used another organism, and not in the table's order.

Column: 41431_2021_886_MOESM2_ESM.xlsx-TableS1-Table_S1_The_immune_related_genes_in_the_knowledge_base
Caption: We constructed a knowledge base of 241 genes involved in host antiviral immunity (Table **S1**)  Supplementary Table S1, Table S4, Table S6, Table S7
Genes (231): CD70, BCL10, CASP8, C6, AP3B1, IL2RA, PRRC2C, FCGR3A, TRAF5, FOXN1, ATM, CHD7, FASLG, SEMA3E, TYK2, IL10RA, XIAP, ATP6AP1, C2, KMT2D, CDCA7, MAVS, RNF168, TRAF1, NLRP12, BTNL2, TRNT1, MALT1, RELB, POLE, PLCG2, IRF9, ZBTB24, CD81, DDX3X, IRF5, LAT, FAT4, TIRAP, ITGB2, CCL5, PRKCD, SPINK5, MYSM1, IFNG, TCF3, IL1B, RAG2, KIR2DS5, TLR2, DCLRE1B, TLR1, CD79A, NFKB2, STAT1, UNG, IRF2BP2, CD3E, RPA1, LRBA, TLR10, IL1RN, MAP3K14, BLM, TFRC, RASGRP1, AICDA, WIPF1, FAS, CD79B, LIG1, CTPS1, STAT2, IFNAR2, EXTL3, MAP2K4, CARD9, DNMT3B, NLRC4, ARPC1B, CD19, FUT2, PRF1, ITK, JAK1, HLA-A, IL10, LIG3, SP110, IL7R, RNF31, TNFSF12, MBL2, STAT3, HELLS, HLA-C, PTEN, JAK3, TINF2, MAGT1, FCGR2A, IKBKG, IGLL1, PNP, IL21, IL12RB1, MDC1, MS4A1, SH2D1A, DCLRE1C, IRF7, CD40, IKBKE, C3, WAS, ICOS, RFC1, STX11, RAG1, IRF1, TBK1, CR2, NLRP1, IRAK4, PTPRC, IRF3, DKC1, TP53BP1, STK4, CORO1A, INO80, STXBP2, NHEJ1, RIGI, MYD88, MOGS, TPP1, PIK3R1, PRKDC, KDM6A, GATA2, IL6, POLE2, TRAF6, TNF, TNFRSF13B, MICB, BLNK, TLR7, TLR5, NOD2, DHX58, MSH6, HLA-B, DOCK8, TRAF3, RBCK1, MSN, NOP10, IFNGR1, LCK, IL10RB, TNFRSF13C, GZMB, TERT, MTHFD1, CHUK, CD27, TNFAIP3, TGFB1, GINS1, NFKBIA, PSTPIP1, AK2, CD247, RAB27A, CCL3, CYBA, EHMT2, CARMIL2, IFNAR1, NLRP3, IFIH1, MCM4, CCR5, TLR3, IL17RA, IL12B, CD3D, SKIC3, FADD, NFKB1, RTEL1, IRAK1, STAT5B, RAD54L, TBX1, TLR4, MEFV, TCN2, NHP2, EPG5, TRAF2, TLR9, IL36RN, TLR6, CARD11, TRAF4, PARN, IFNGR2, IKBKB, ZAP70, PGM3, ADA, IL17RC, CD40LG, DOCK2, LIG4, PMS2, UNC13D, TTC7A, IL2RG, IL21R, PIK3CD, SLC46A1, TLR8, IKZF1, BTK, NRAS, LYST, CCBE1

Column: 41431_2021_886_MOESM2_ESM.xlsx-TableS4-Table_S4_Rare_damaging_variants_in_COVID-19_patients
Caption: We constructed a knowledge base of 241 genes involved in host antiviral immunity (Table **S1**)  Supplementary Table S1, Table S4, Table S6, Table S7
Genes (145): CD247, NFKB1, MBL2, LAT, IL10, DNMT3B, TBK1, MSH6, TLR4, BCL10, RAG1, TNFAIP3, EHMT2, C6, IFNAR2, NHP2, FOXN1, TPP1, IRF9, TLR6, IFNGR2, IFIH1, DCLRE1B, IKBKB, ZBTB24, ATM, TCN2, ITK, IL7R, MCM4, CTPS1, CR2, CD70, POLE2, STX11, CHD7, RNF31, TLR9, MAVS, IKBKE, FAS, IL17RA, TLR1, DDX3X, CCBE1, TLR10, AP3B1, RNF168, LIG1, SEMA3E, ZAP70, PTPRC, EPG5, IRAK1, TFRC, IL2RG, UNC13D, MTHFD1, C2, TLR7, FADD, STAT2, PRKDC, LIG4, RIGI, RFC1, LYST, RAG2, IL10RA, POLE, RELB, RAD54L, FAT4, AK2, TNFRSF13C, STAT3, PRF1, TRAF4, DOCK8, IKZF1, MYD88, IGLL1, TRAF1, TRAF2, MYSM1, ICOS, CASP8, STXBP2, C3, DKC1, RASGRP1, CD19, TIRAP, IRF2BP2, TCF3, RAB27A, TTC7A, HELLS, MDC1, PARN, IFNGR1, TLR2, WIPF1, IL12B, ITGB2, CD79A, CDCA7, TYK2, SKIC3, GINS1, PLCG2, INO80, IL12RB1, JAK3, FUT2, BLM, LIG3, CD3D, TP53BP1, IRF5, CCR5, RPA1, GATA2, FASLG, TNFRSF13B, PIK3R1, TLR5, IL17RC, IRF3, TRAF5, DCLRE1C, LRBA, HLA-C, KMT2D, IRF7, SPINK5, TRAF3, NLRC4, IL10RB, TBX1, CORO1A, IL36RN, DOCK2, PRRC2C, DHX58

Column: 41431_2021_886_MOESM2_ESM.xlsx-TableS7-Table_S7_Inframe_insertions_and_deletions_in_COVID-19_patients
Caption: We constructed a knowledge base of 241 genes involved in host antiviral immunity (Table **S1**)  Supplementary Table S1, Table S4, Table S6, Table S7
Genes (8): IRF9, LRBA, WIPF1, TLR10, TRNT1, EHMT2, IL17RC, TCF3
